Source: Rummagene, which extracts columns of genes from supplementary tables. Genes are given as human symbols even where the study used another organism, and not in the table's order.

Genes (69): ABCA1, ACSL3, ACSL5, ACSS2, AGPAT1, AGPAT2, AGPAT3, AGPAT4, AGPAT5, ARNT, CDIPT, CDS1, CHPT1, CYP51A1, DEGS1, DHCR24, DHCR7, EBP, ELOVL5, ELOVL7, EPAS1, FABP3, FABP7, FADS1, FADS2, FDFT1, FDPS, GPAM, GPAT4, GPD1, GPD1L, HIF1A, HMGCR, ID1, INSIG1, INSIG2, KDSR, LDLR, LPIN1, LPL, LRP1, LSS, MGLL, MLYCD, MSMO1, MVD, MVK, MYC, NSDHL, PISD, PLD1, PLD2, PLK1, PLPP1, PLPP2, PLPP3, PMVK, SC5D, SCD, SGMS1, SOAT1, SPTLC1, SPTLC2, SQLE, SREBF1, SREBF2, STARD4, TM7SF2, UBB
Column: mmc4.xlsx-Raw_Data_LOG2-_Final_Pivot-Unnamed_2; mmc4.xlsx-SSMDmm_H-v-N-Table_S4_related_to_Figure_2_Strictly_Standardized_Mean_Differences_from_the_siRNA_Screens_in_Hypoxa_nd_Low_Serum; mmc4.xlsx-SSMD_10_-v-1-Table_S4_related_to_Figure_2_Strictly_Standardized_Mean_Differences_from_the_siRNA_Screens_in_Hypoxa_nd_Low_Serum
Caption: Functional genomics screens were performed using eight breast and three prostate cancer cell lines (**Table S4**)  Tables S4. Strictly Standardized Mean Differences from the siRNA Screens in Hypoxia and Low Serum, Related to Figure 2

Genes (21): ACKR2, ARHGEF15, ATP5PF, C4A, C5, C6, C6orf47, C7, C9, CD80, CENPX, CLIC1, F5, F7, F8, F9, GPANK1, MAB21L3, MSH5, NDUFA2, UBA7
Column: mmc4.xlsx-Raw_Data_LOG2-_Final_Pivot-Unnamed_4

Genes (6): ACSS2, ELOVL7, LDLR, LSS, PLPP2, SCD
Column: mmc4.xlsx-Top_Targets_-2-Unnamed_3

Genes (68): ABCA1, ACSL3, ACSL5, ACSS2, AGPAT1, AGPAT2, AGPAT3, AGPAT4, AGPAT5, ARNT, CDIPT, CDS1, CHPT1, CYP51A1, DEGS1, DHCR24, DHCR7, EBP, ELOVL5, ELOVL7, EPAS1, FABP3, FABP7, FADS1, FADS2, FDFT1, FDPS, GPAM, GPAT4, GPD1, GPD1L, HIF1A, HMGCR, INSIG1, INSIG2, KDSR, LDLR, LPIN1, LPL, LRP1, LSS, MGLL, MLYCD, MSMO1, MVD, MVK, MYC, NSDHL, PISD, PLD1, PLD2, PLK1, PLPP1, PLPP2, PLPP3, PMVK, SC5D, SCD, SGMS1, SOAT1, SPTLC1, SPTLC2, SQLE, SREBF1, SREBF2, STARD4, TM7SF2, UBB
Column: mmc3.xls-siRNA_Sequences-Table_S3_related_to_Figure_2_siRNA_Library_and_Sequences; mmc2.xls-Gene_List_Function-Table_S2_related_to_Figure_2_siRNA_Screen_Target_Gene_List_and_Associated_Gene_Functions
Caption: potential targets with gene ontologies associated with lipid metabolism (Figure 2A; Tables S2 and **S3**)  Tables S3. siRNA Library and Sequences, Related to Figure 2

Paper: PMC4297291
